Paper: PMC11476815
Source: Rummagene, which extracts columns of genes from supplementary tables. Genes are given as human symbols even where the study used another organism, and not in the table's order.

Column: ijms-25-10501.nxml-Table_1-Gene
Genes (14): ABCC8, APPL1, BLK, CEL, GCK, HNF1A, HNF1B, HNF4A, INS, KCNJ11, KLF11, NEUROD1, PAX4, PDX1
